Paper: PMC7689278
Gene lists read by software from the paper's tables and supplementary files (Rummagene). Names were converted to human gene symbols, whatever the organism studied; row order is not kept.

Column: fgene-11-564792.nxml--Genes
Caption: of lapatinib sensitivity. The top 15 multi-omics potential mediator genes lapatinib are shown in **Table 3**  Top 15 multi-omics potential mediator genes that are related to lapatinib sensitivityERBB3VEGFAPGRCDAN1ABCG2ESR1CASP8TP53MAP2K7CNTN4DCTN6CD274NF2CBLE2F1
Genes (15): CNTN4 MAP2K7 CD274 ERBB3 PGR DCTN6 TP53 NF2 VEGFA CDAN1 CASP8 ESR1 ABCG2 E2F1 CBL
